Paper: PMC3306368
Source: Rummagene, which extracts columns of genes from supplementary tables. Genes are given as human symbols even where the study used another organism, and not in the table's order.

Column: pone.0032853.pdf-0-Gene_symbol
Genes (6): ABI2, ERBB4, FHDC1, FLI1, SLC10A6, SON
